Paper: PMC13753335
Source: Rummagene, which extracts columns of genes from supplementary tables. Genes are given as human symbols even where the study used another organism, and not in the table's order.

Column: v1.xml-Table_1-Biomarker
Genes (10): CCL2, CDH5, FABP1, HAVCR1, ICAM1, IL10, IL6, LCN2, PLTP, SCUBE2
